Paper: PMC8252845 (part 3 of 57)
Gene lists read by software from the paper's tables and supplementary files (Rummagene). Names were converted to human gene symbols, whatever the organism studied; row order is not kept.

Column: mmc5.xlsx-TotalGO-Unnamed_14
Caption: Multimedia component 5
Genes (1082): RUNX3, RAB23, RHO, TIA1, EGF, NR1I2, BCL6, TNFSF13, CSF1R, FURIN, CD22, MT-CO2, EGFR, KLF4, RYR3, IL11, HBP1, KLF13, MORC3, CASP8, SIVA1, PLXNC1, DOCK7, GDNF, MSH2, BIK, SRF, PLXNB1, ARNT, AIP, PIK3CD, GAPDH, GRIA2, CDC14A, PTPN11, MTFP1, MAPK1, CYP11B2, DNMT3A, NOD2, CBX7, FBN1, RHEB, CHD9, NR4A3, GREM1, MCL1, TGFB3, SLC16A1, NR2E1, ITGA11, BIRC7, SRCIN1, HTR2C, RARB, PDIA3, MAGEA2, UCP2, CXCL5, PSME3, FLOT2, APC, DAPK1, KDM4A, PPP1R10, SPRY4, ARHGEF19, SFPQ, HMGA2, TAF9B, IKBKB, CTNNB1, VAC14, CPEB2, OXTR, KLB, SMAD2, CIT, TRIB3, TFPI2, DDAH1, COL4A1, FBXW7, MASTL, BTRC, TNFRSF10B, ANKH, FOXO3, CACNB2, YWHAZ, IGFBP2, CLTC, VEGFA, BMI1, TACSTD2, NPAT, WNT1, FGF7, SOD3, LRIG1, TRIM71, NCOR2, SULT2A1, PSMD10, EPHA2, TERF1, KCNH1, FLOT1, RXRA, CHRM1, GSK3B, BMPR1B, FOXC1, MEF2A, RAD50, MCAM, ABCA1, HMOX1, MAP4K3, GJA1, HPGD, SETDB1, NAIP, CENPF, MUC1, NFAT5, BMAL1, GRSF1, FAF1, CCNL1, TBX21, CKB, PIK3C2B, TAB3, ANXA1, PTEN, TNKS2, UBE2I, WNT7A, SP7, ITGA5, FOS, SETD2, APP, FADD, NFYC, CEACAM6, ITPR1, VPS18, MNT, TRAF6, REL, RBBP8, TP63, ANO1, TCL1A, JCHAIN, LAMC1, IGF2, SAMHD1, CD226, BCL9, CEMIP, ADAR, LATS2, PSMA3, CTCF, DEDD, MYLK, DIMT1, CD8A, SET, ITCH, HRAS, TF, PDGFA, CAB39, UHRF1, MEF2C, RAB11FIP2, NCAPG, FOXP3, ACLY, KDM6B, FGF2, INHBB, TGIF2, CDC7, YOD1, MAP3K8, RCOR1, SPI1, CAMK2D, NTRK3, MYC, BSG, RUNX1, CCNE1, PRMT5, ANK3, TBXA2R, PBRM1, BCL3, EHD2, SOX2, FOXO1, POMC, CPEB3, RAB13, CDKN1B, KEAP1, MECP2, PIK3C2A, NLK, ADCY6, ZEB1, TBK1, MAGEA3, DAXX, BAX, MMP9, STK4, LIMK1, IL6, GRN, TICAM2, MALT1, ITGB3, INPP5D, CCL1, UBE2N, PBX1, CCND2, TOPORS, ECM1, WNT3A, STC2, SALL4, ARID2, ELAVL1, STK11, TLR4, MAP3K1, LGR4, EIF4A2, CBL, TIMP3, S100A8, GPD1L, PLAT, NRP2, CD1C, SYK, HES1, ESR2, PKN2, KAT2B, CAMK2G, BMP1, MDM2, PIK3R3, MYD88, ITGA6, ETS1, NR4A2, DUSP10, COL1A2, BCL2L11, LAMP1, NPNT, CDH1, SATB1, ACVR1, UBE2A, IRF4, RHOA, IL10RA, CDKN1A, NID1, MAP2K3, PRKAB1, GPD1, SYNCRIP, RECK, NCOA3, SIRT7, TFAP2A, HIF3A, TREM2, BDNF, GSTP1, IL34, MZF1, DOCK3, IFNB1, NMI, SKI, ADAM9, NCSTN, MECOM, ROBO1, TSPYL2, HIF1A, STUB1, PPIB, KRCC1, STAT3, LEF1, PIK3CG, PDGFRB, APOB, VCL, HTR1B, RBL1, PIM1, RAB1A, TGFBR3, NCKAP1, TCF7L1, RERE, HNRNPD, MMP1, MMP14, RB1, FKBP1B, PKD1, IL17A, RAB10, MEN1, PLK1, RET, NOX4, DLC1, BTG2, JADE1, PXDN, CTNNBIP1, TYMS, NEDD4L, CA2, CCN1, NTF3, WNT4, STAT5A, COPS5, WWC1, MXD1, NOTCH3, CD24, DEFB1, PCK1, LEFTY1, KIT, RAPGEF2, JARID2, SHC1, ICOSLG, MAP4K4, IQGAP1, GLI1, FHIT, MTAP, BCL2L10, PITX1, CORO1A, ABCG2, TRAF2, CDK16, RRAS, COL5A2, FOXQ1, HAS2, PTP4A3, RORA, INSIG1, FGFR1, IL6R, CARD10, GNG13, GRB10, NCAN, ATF4, PDLIM5, DDIT4, IRS2, ITGB1, BRCA1, PRDX3, FOXA1, CYP19A1, TACC1, IDH1, MSH6, PPP2R5E, TGFBR1, E2F2, YBX1, ID2, PDE4B, GABARAPL1, GDF5, ABCB1, ERBB2, NFKBIA, LTF, BCL10, NEO1, PAK1, SIRT6, ANG, PPP1R13B, ERBIN, KCNH2, RICTOR, NFKB1, CHUK, EED, BTG1, N4BP1, TIMP1, PER1, BCL2L2, THBS1, HLA-G, TNFSF11, DMD, ESRRA, TBPL1, CHGA, PIK3R2, RDH10, SUZ12, TLR3, DRD1, RNF2, NDST1, DAB2, PROX1, ALDH5A1, WNT10A, KLF15, PRKCB, DICER1, FZD7, VCAN, MMP24, PHC2, STAT1, RASGRP1, IL12A, FASN, AURKB, WNK1, GNAI2, DNM1L, NR1H4, ARID1A, PPIF, SRGAP2, CLDN10, GNAI1, SRSF1, PTCH1, ARF4, NCOA1, TP73, CERS2, CYLD, TNK2, LOXL2, VPS4B, PRKDC, LRP6, FGF8, IGF1R, NEFL, DERL1, TGFB2, DYRK1A, PAX6, MMP15, NKIRAS2, SEL1L, BRAP, PALD1, P4HB, YWHAG, CYP8B1, IRAK1, AQP4, SDC4, ZFP36, CXCR4, PLS1, LIN28B, S1PR1, GPC3, ID1, BMF, RAB1B, SMARCC1, ANAPC1, TNFSF12, CXCR2, DNMT1, HMGXB4, RAB14, TGFBR2, CASP3, REST, RASAL2, CYP7B1, PDCD10, DKK1, KMT5A, CACNB3, MAPK7, RPS6KB1, TCF3, USF2, SFRP1, PPP2R2A, PTGS2, CCL5, CCNT1, RAB12, MLH1, ARHGEF2, DUSP2, ARPC5, FASLG, COL5A3, SUFU, SPAG9, PGRMC1, ATM, SOX9, TCF21, HECW2, BBC3, EYA1, EFEMP2, CACNA1C, BAP1, VMP1, CDKN2A, YAP1, RPS7, SMC1A, DPYSL2, FLI1, AMOT, ATP5F1B, ATF3, XRCC5, GATA6, APOE, ANGPTL4, LAMTOR5, NET1, AR, TFRC, RBL2, IL4, IL33R, BID, NFIB, ABCC2, ATG7, NR0B1, HOXB5, IRF1, SYT1, SLC6A4, BECN1, LOX, MAF, CASR, PIKFYVE, PMEPA1, E2F6, SELE, SMAD4, FOXM1, IFT88, KIF23, SSRP1, ANXA2, MAP3K5, LIN7C, HMGB1, MITF, RAF1, AXL, PIK3R1, FGFR3, EEF1A2, SOX7, PDLIM7, RHOB, ERBB3, PKNOX1, ULK1, CAPNS1, FEN1, BRMS1, YY1, LRP1, ATG5, SLITRK1, BTK, DDR1, GATA3, TCF12, SDCBP, DUSP1, GRM7, SLCO1B1, TAB1, CCNT2, TRAF3, EI24, MAPK14, NF1, EGR2, CREB1, NODAL, STOML2, ANK2, VPS35L, MYH2, TAB2, GNAI3, PTPRF, PADI2, SLC5A5, CDKN2B, TAF5L, CASP7, HOXA5, BIRC5, FGA, ARPC3, CCNA2, AHR, TP53BP2, ICAM1, NR3C1, CLOCK, OLFM4, GPNMB, HDAC1, IGF2BP1, FOXE1, TNS1, ARID4B, PRKCD, P2RX5, MYH9, RGS2, KDR, ILK, TGFA, TNIP2, RELA, ERBB4, VIM, ARHGDIB, BASP1, SNCG, CXCL10, CHD4, NTRK2, EDN1, GSR, S100B, MYB, PTPRO, TRIB2, GLI3, FCGR2B, HDAC4, DNMT3B, GLUL, RPIA, PRKCZ, IL18, COL4A2, IL10, ATR, SP1, HOXA1, BMPR2, CCND3, LGALS9, MTPN, JAK1, TP53INP1, EGLN3, POLD1, MTTP, SCARB1, CD68, ACTG1, IGFBP3, BNIP3L, GADD45A, DLL4, MAPK8, SOD1, RPTOR, NOTCH1, PIK3CA, MTDH, AKT3, IGFBP5, RPS6KA4, INPP4A, CUL5, H2AX, EZH2, PIK3CB, NOTCH2, RAD21, PRKACB, SOCS3, CD276, LIF, MTA1, MMP11, ACVR1C, CCL20, SFRP4, MAZ, NKD1, HOXB8, PCGF2, IRF5, TWIST1, MAP3K9, AGO1, ARID3A, TXN2, HNRNPU, CSF1, CLDN18, RBBP4, TLR7, RHOBTB1, CD274, PKD2, PTK2B, CDH2, RAB5A, MEF2D, TIAM1, ZEB2, XRCC2, PRDX1, MYADM, PRKAA1, CDC34, PTX3, IFNG, ESR1, TDG, FAS, APOA5, LIN28A, FMR1, MTOR, NASP, HOXA7, PRKCE, TRAF4, ACSL4, SNAP25, SLC2A3, CDC42, CCR6, HOXC13, PALS1, PAM, CCL2, CLDN1, MAD2L1, TPM1, TERT, SND1, NFATC3, USP18, LAMC2, AKT2, PRKCH, BCL2, EGLN1, RAB15, SLC2A1, E2F1, IL1B, SOD2, PTPN1, CNR1, AGO2, DAPK2, JAG1, PEBP1, DOCK5, KDM4B, STAT6, BNIP3, TLR2, STAT5B, SPRY2, METTL3, VLDLR, EIF2S3, GCM1, ZAP70, ISCU, SMARCA4, SOX4, EIF4A1, SPDEF, HOXB7, TNF, HSPG2, TBXT, RAC1, KRAS, FSCN1, PPP2R1B, MLEC, PAK2, CLU, SPRED1, ATG9A, UBE2C, KDM2B, LGALS1, JUND, CRKL, AGO4, SMURF1, PPM1A, SERPINE1, MAPK3, PTK2, NR3C2, RHOC, NUMB, EIF2S1, BMP7, KLHL20, COL3A1, CCNB1, ARL2, ACTR2, MMP7, FGG, ADAM10, FZD3, AKT1, HNRNPA1, PPARGC1A, HDAC6, SRC, MAP2K7, CARM1, CYP2C8, FMOD, ATF6, ACTB, KDM2A, PON1, TRIP13, ERN1, PEA15, PAX8, IFNAR1, FGFR2, ATG16L1, DACT3, CRIM1, ANLN, CYBB, TUSC2, SOCS6, HMGB2, NANOG, SLC2A4, AMFR, TET1, CXCL12, EIF4G1, IRS1, ELN, G6PC1, OSTF1, VAV3, IFITM5, IGF1, CTHRC1, NR1H3, HDAC8, PRKD1, MAGI2, SKP2, PDGFRA, CHEK1, FRZB, HPSE, JAK2, SNCA, PPARG, XIAP, ATG4D, TFPI, SMAD7, WT1, PLAG1, SMAD1, L1CAM, CPT1A, IRF7, CAV1, JAK3, TGFB1, PDCD4, RRAS2, CXCL8, SLC6A3, CDC27, CD93, TICAM1, ASZ1, NKX3-1, MYL9, CBLB, ERCC2, RAP1B, POU5F1, SERPINB5, IL25, MMP3, CTBP1, NAMPT, CDK1, ROCK1, EP300, RNASEL, FOXG1, MFN2, DLL1, PPARA, FSTL1, CD44, SECISBP2, CDK6, GFRA3, CEBPB, ABL1, TJP1, CCL22, CDK2, MMP2, ITGB8, DOCK1, RORC, NRAS, ARL6IP5, ACVR1B, HSPA1B, NBN, KDM3A, IGF2BP3, BUB1, HK2, COL1A1, BCL2L1, PCNA, VHL, TNFSF10, SAP30L, PLOD3, BMPR1A, RASA1, BRCA2, TRIM11, HDAC9, REV1, PTPN2, S100A9, SFRP2, TTK, PIAS1, SNAI1, KLF2, ACKR3, RAP2A, CISH, XBP1, THRB, BMP2, PDGFB, SLIT3, PCBP1, MET, LPL, BMP6, PRKG1, MAP3K10, CPEB4, MAP3K7, CCND1, TRIM8, SMO, PTGER4, STX1A, TP53, ZNF217, NOS3, MMP16, MRE11, IMPDH2, MICA, MEIS1, HMGCR, GRB2, RAD23B, FZD5, E2F3, DYRK2, SIRT1, HDAC2, SMAD3, CCNA1, SPARC, TSG101, GMNN, ROS1, MAP2K1, JUN, PRKAR1A, PROS1, ENG, POR, GPC5, MSMO1, INPP5J, ADAM12, PGR, SOCS1, MYO10, IL13, GCSAM, TRADD, SH3PXD2A, NCOR1, MIF, SOCS2, CCN2, USP14, SIRT2, ADCY9, SIX2, AXIN2, FOXO4, POU4F2, G3BP2, KIDINS220, CALCR, SNX6, QKI, HNF4G, EEF2K, JPH2, CCNF, NPC1, CDK4, CYC1, SPRED2

Column: mmc5.xlsx-TotalGO-Unnamed_15
Caption: Multimedia component 5
Genes (1030): KDR, ATP5F1B, ANK3, TTK, CCNF, ATXN1, RAB12, CYLD, BMPR1A, UBE2I, PROX1, LOXL2, CA2, ERBB3, IRF7, BRCA1, MCL1, ACVR1C, DNMT3A, SERPINH1, TACC3, PRDM1, INPP5A, IGF1R, TUSC2, BCL10, IFNB1, EGR2, TJP1, CDK2AP1, SRF, FSCN1, DNMT3B, SATB1, FGFR2, NMI, SET, SRGAP2, BDNF, PRKCH, FOXQ1, COL10A1, ARPC5, PKD1, EGLN3, RAD23B, POU4F2, POMC, MAPK3, NPC1, CCR6, RELA, STC2, DHFR, CCL1, EHD2, PTPRF, PTEN, HDAC4, DAXX, FXN, LIF, HDAC6, HIF1A, SIX2, TWIST1, EEF1A2, DDR1, CXCL8, PIK3R2, OLFM4, MAZ, CDH1, ITGA6, MAP3K14, MAPK7, DUSP1, YWHAZ, TFAP2A, SAPCD2, NR1H3, MAP2K3, PA2G4, CHGA, PPP2R1B, ELAVL1, HPSE, BTK, ERBB4, YWHAG, FGB, ZNF513, ABCC2, PCDH9, RDH10, NCSTN, JUN, TCF3, TRAF6, BID, RAN, CEBPB, CYP7B1, JPH2, PPP1CC, TFAM, TBX21, CCNE1, EP300, LEF1, ID2, GSR, TFRC, MFN2, CCRL2, NCOA3, PDGFRA, SMARCA4, DNM1L, NODAL, SMURF1, MSH2, ARID1A, CLU, TAF5L, RAPGEF2, WNT1, NEO1, ULBP2, CD44, MNT, KIF1B, PPIB, CEACAM6, GNAI2, SELE, PIK3C2B, BMAL1, PCNA, LAMC2, PPP1R13B, MMP24, PIAS3, CCNA2, TSHZ3, SLC34A2, MICA, FOXO3, ARHGAP26, S100B, SOCS1, TP53, AGO1, PRMT5, SLC7A6, SGPL1, TERF1, CXCL12, COTL1, RRAS, PLK1, SIAH1, CDK6, DKK1, CDK16, TNFSF13, TNK2, COL5A2, ITGB1, ACVR1, RARB, IL12RB2, HBP1, SMARCD1, MYCN, RAB10, IGF1, CCNE2, PIK3CD, MEF2D, SDCBP, TNFSF11, SOX5, SIRT6, SALL4, KEAP1, CRKL, HAS2, RPS6KA4, NPNT, SIRT1, ADAM10, NET1, SRSF1, RNASEL, POR, STX1A, ADRB1, ARHGAP12, NFIB, FADD, SOCS3, S1PR1, CLTC, LEFTY1, METTL3, CDKN2A, CBLB, PLAU, CTHRC1, LIN28A, TRAF2, KLHL20, IGFBP2, BRD7, SULT1A1, LAMTOR5, ARID3A, TRIP13, DNMT1, DYRK2, MAPK13, SFRP1, CYP2C19, VHL, CCNT1, MMP14, MIF, MMP1, SPRY2, GLI1, CD68, SOX6, TERT, MRE11, PPM1A, GSTP1, TAX1BP1, ILK, MYO1D, USP13, CHRM1, MMP15, NOX4, LPL, PLS1, VLDLR, KLF2, UBE2C, NAA10, IL1B, FMOD, MCM2, ACKR3, RET, SLC2A3, HOXC13, PIK3C2A, TNFAIP3, SNAI1, SLC5A5, HMGB2, SOCS4, TNFRSF10B, SOD1, BECN1, ATG4C, GNAI1, RUNX1, SERPINB9, SNCA, IL4, MMP16, RORC, FOS, VCL, EIF2S1, USP14, RIN2, LGALS1, PCGF2, FGA, SH3BGRL, SLC6A4, AGO2, YBX1, CTNNB1, CASR, NR3C1, LRP6, IGFBP5, TAB2, CASP8, KCNN4, KDM4B, ARID2, MYC, FGF7, VAMP2, TGFB2, TP63, USF2, TLR4, IRF4, CISH, MMP9, CAMK2D, KLF4, CTNND1, PAK2, CREB1, CAV1, NKIRAS2, COL1A1, TLR7, TIMP1, TGFA, SLC39A8, NF1, LRP1, FOXC1, CLOCK, MYH9, GDNF, IRF1, SYT1, SIRT2, KDM5B, NR1H4, CBL, TET1, JAK3, MTAP, MGMT, RPS7, BMI1, CD22, FZD5, TGFBR1, JUND, ZEB2, ATF4, RASSF2, BBC3, PIK3R1, DOCK4, TBPL1, ARHGDIB, CARM1, RICTOR, FOXP1, GMNN, MSMO1, HDAC8, BMP2, PPIF, HTR2C, NTRK2, VPS4B, LRRFIP1, HIPK1, FLOT1, AR, IRS1, MDM2, EZH2, TP53BP2, ARL6IP5, NOTCH3, RAB27A, STAT1, ATM, RHOA, ANAPC1, VPS18, INPP5D, TNFSF12, ANAPC16, BCL2L10, MEF2C, SMAD3, PTP4A3, NOD2, APOA5, CHUK, TIMP3, ADAR, PRKDC, ALDH5A1, REST, DOCK7, ANG, TAP1, SPI1, P2RX5, ATG5, GCM1, PRKCE, RAB15, CNR1, E2F3, AURKB, ESR2, ERBB2, TAB1, APP, DICER1, HOXB5, SULT2A1, NCOR2, RAB5A, SERPINI1, TLR2, EIF4A1, SMAD4, PPP2R2A, CD151, BAX, CBR4, ITGA11, FCGR2B, WT1, MMP11, ATG4A, STK40, RUNX2, COL1A2, RAC1, NLRC5, TP53INP1, NKX3-1, COL5A3, FZD7, FGFR3, CRTC1, TOPORS, POU5F1, AXIN2, VAV3, NOTCH1, DLL1, DAB2, NR1I2, PSMG1, MAP3K8, SMO, HOXA5, NRAS, CSF1, KLB, ANGPTL4, HNF4A, ANXA1, ARHGEF2, BASP1, CCL22, H2AX, RPTOR, BIRC7, IRS2, CARD10, MAPK14, BGLAP, TGFBR3, TDG, ARPC3, SPP1, CXCL5, TNFRSF11A, SPRED1, AMOT, GPD1L, FAS, KDM4A, BTRC, ACTB, STOML2, CDKN1C, GREM1, FURIN, DND1, HNRNPK, SLC6A3, GRSF1, FMR1, TET3, RAB13, VMP1, ROCK1, SMAD7, TICAM2, SMARCC1, TRIM68, CD24, IFT88, RCOR1, KIT, DDIT4, CCNB1, SUFU, PTX3, XRCC2, MEN1, SIRT7, DEFB4A, RBL2, N4BP1, SETD2, PIM3, SKI, COPS5, EEF2K, ITGA5, MEOX2, IL18, GNG13, COL4A1, NOS3, PSMA3, CCND2, ANK2, MT-CO2, PSME3, CAPNS1, TWF1, SKP2, CDC27, CCNG1, PRKAB1, CREB5, TNKS2, KMT5A, SEL1L, TRIM32, CORO1A, SPRED2, STAT5B, KLK6, IFNG, MMP2, ICAM1, NLN, SLIT3, MSH6, ACLY, CDC42, PLAT, RHOB, EIF4A2, RBBP8, FGG, RAB11FIP1, CLDN1, ZEB1, RBL1, P4HB, ARL2, DERL1, TNFAIP1, NEDD4L, RGS5, PICALM, CHD9, MTSS1, ASF1B, IRF5, IL13, NDST1, GLI3, IL6, FRZB, FBN1, BTG2, RAD52, GJA1, CDKN1B, EED, TPM1, PBX3, TAB3, XBP1, BCL2L2, MAP2K7, IMPDH1, TGFB3, PPARA, DOCK3, DKK3, DIMT1, BMP6, PXDN, FOXG1, YAP1, SRC, MPL, PLXNB1, PDGFRB, GATA3, CTBP1, BIRC5, STAT6, BCL2L1, ACVR1B, ELMO2, CSF1R, PTGER4, NCOR1, RASA1, BMPR2, FBXO31, WNT3A, KIF23, CYP8B1, FAF1, SMAD1, SPRY1, CDK4, MYD88, SHC1, HMOX1, PIK3R3, VEGFC, PPP2R5E, MAOA, WNT7A, BCL3, HECW2, DVL1, ZIC3, MZF1, TXN2, LAMP1, UCP2, RXRA, HADHB, MAPK9, PCK1, FOXE1, JAG1, TREM2, RAD21, ATF6, PBRM1, DLC1, ADCY6, RFX6, HMGB1, MMP3, TEX261, SOD2, ERCC2, INHBB, HIPK3, SMAD5, ABCA1, TBXA2R, TNFSF10, SFRP2, CYP11B2, APC, INPP5F, RAB11FIP2, YOD1, BNIP3L, ICOSLG, ERN1, MTOR, AKT2, WWP1, MFAP4, IL10, PRKAR1A, ACTR2, PTCH1, FOXA1, HMGA1, KIDINS220, SYK, MAPK8, CCNT2, RTN4, IFNGR1, TMEM64, ITGB3, CCR1, EIF4G1, NR4A2, ETS1, CDK3, ATG9A, HNRNPA1, FOXM1, HDAC1, SPHK1, TRIM11, WASF3, S100A9, RASGRP1, TGIF1, BRPF3, PPM1D, CCND1, TBXT, TRIB2, ERCC8, PTPN1, NCOA1, APOC3, PTPN2, BMP7, ARF4, ARNT, PDCD4, FZD3, SNAP25, XRCC5, LOX, FEN1, PKN2, FASN, VDAC1, GATA6, CAMK2G, CDC25A, MAPK1, DAPK2, HDAC2, PTK2B, STAT3, DUSP2, INPP5J, TGFB1, BUB1, ATG12, PRKAA1, MAP3K7, BCL6, CDKN2B, AGTR1, CYP7A1, PARD6A, SMC1A, PPARG, MSH3, HK2, CDK1, RGS2, FGF2, SNCG, TICAM1, HMGXB4, OTUD7B, TGFBR2, YES1, ANKH, UBE2N, SLC31A1, CD276, PAM, IFIT2, YY1, COL5A1, CDK8, IMPDH2, PRKD1, NEDD9, PTK2, SLITRK1, MAGI2, HMGA2, LGALS9, PRDX3, GSK3B, XIAP, PRKCD, ZNRF3, PIAS1, TLR3, GNAI3, EGF, PAK1, DOCK5, TLE4, VCAN, BCL2, LAMC1, FOXP3, MECOM, MYB, MAP3K10, TFEB, TNFRSF12A, NCKAP1, SREBF1, TIMP2, ZAP70, WNT4, PSMD10, SP1, COL3A1, TSG101, KAT2B, SYNCRIP, ID1, FOXO1, MAP3K5, MET, PAK4, IGF2, CD274, GABARAPL1, APAF1, LDLR, AMFR, RAD51, MTA1, CCL5, CXCL2, PTPN11, PKD2, SCARB1, RHEB, ITPR1, AKT1, MYADM, HOXB7, HOXB8, LIMK1, NCAN, HOXA7, ATR, JCHAIN, CDK2, NBN, ING5, OXTR, TCF7, NID1, CPT1A, TP73, RPS6KB1, IKBKE, APOB, NTN4, AKT3, FKBP1B, PCBP2, IL6R, PLXNC1, SLC1A2, LGR4, PGRMC1, PDLIM5, CASP3, PDGFB, CDC14A, CASP7, CDKN2C, PPARGC1A, PER1, MECP2, TNFSF13B, CACNB2, RAD50, KRT5, CDH2, NFKBIB, ADAM9, FBXW7, NFKB1, KDM3A, FGF8, MEF2A, SH2B1, EGFR, NR2E1, AXL, SFRP4, CCN1, DOCK1, PIKFYVE, PON1, SPARC, SDC1, THRB, RB1, GPC3, IGF2BP2, SOX4, DLL4, PDGFA, FZD6, PBX1, RAB14, AGO4, CEP41, PRKCZ, CACNA1C, NTRK3, RAB23, KLF15, CADM1, SMAD2, RBBP4, CEMIP, GAPDH, IQGAP1, MAP2K1, BCAR1, NFKBIA, FRAT1, CCL2, CYP2J2, THBS1, HSPA1B, CCNG2, PLOD3, STUB1, CENPF, ITGA9, BCL9, NANOG, CD226, HNRNPD, CDC34, JAK2, PTTG1, PIK3CA, CCL7, CDH5, MAD2L1, EPHA2, DUSP10, ADCY9, TRIM71, STK4, HNRNPU, HMGCR, PALS1, MAP3K1, HES1, PTPRO, HRAS, SLC1A1, MYH2, HIF3A, APOE, SPAG9, RHOC, PIK3CG, KDM6B, EGLN1, ATG7, IL12A, PAX8, RAP2A, COL4A2, TBK1, PTGS2, BCL2L11, E2F1, TCF21, JAK1, SDC4, STAT5A, SLC7A5, IL33R, AHR, BMF, FGFR1, TIAM1, VEGFA, RAF1, SERPINE1, MAFB, SEMA4D, HTR1B, NOTCH2, TRIB3, IKBKB, BRCA2, CDC7, TFPI, SATB2, TRIM24, ENG, PAX6, NNAT, PRKCB, PIK3CB, MASTL, JUNB, SUZ12, DRD1, PRKACB, EDN1, TNF, CCNA1, EYA1, ROBO1, CXCR2, IGF2BP1, MEIS1, LTF, ITGB8, TRAF4, NTF3, CDKN1A, MLH1, RAP1B, E2F6, ABL1, MLEC, DPYSL2, ESR1, MALT1, CD40, CACNB3, KRAS, NEFL, RASAL2, KCNH2, CCL20, SH3GL2, RORA, SOX2, LHCGR, SOX9, IRAK1, DEK

Column: mmc5.xlsx-TotalGO-Unnamed_16
Caption: Multimedia component 5
Genes (1032): RERE, PHLPP1, BRD7, FGB, H2AX, P2RX5, JUND, BAX, IGFBP5, NF1, CYP7A1, JUN, CASP8, ID2, PAK1, ULK1, EGLN3, DEDD, LDHB, HOXA7, RHOC, YWHAG, ATR, ITGA5, CASP3, ALDH5A1, EGF, EEF2K, TNFRSF10B, EGR2, WNT1, HIPK3, MAP3K10, NRAS, SMAD1, BCL2L1, PPP2R5E, NR4A2, LIN28A, BCL2L11, STAT5A, IL17RB, RGS2, SIX2, HNF4A, MYLK, MSH6, BIK, HDAC8, LOX, CDC25A, SETDB1, NET1, RBBP8, SMAD3, AXL, MSH2, NR1H3, XPA, TNFSF13, BMP6, LGALS9, PTTG1, WEE1, CXCL2, MAP4K3, TAP1, POLD1, KIF1B, CLOCK, PCGF2, FZD3, MYL9, PRKAR1A, HOXB8, MAPK13, PRKACB, SMURF1, DVL1, SOX7, COL4A1, S1PR1, RUNX3, MEN1, GSTP1, MTTP, COL10A1, ARID1A, S100A9, TRAK1, JARID2, KLF2, NOTCH1, FZD5, RAB11FIP2, GRIA2, KPNA4, IGF2BP3, INSIG1, CCND2, RCOR1, SLC5A5, CCDC88A, LPL, FOXO1, SPP1, MYLIP, WNK1, LEFTY1, TGFB2, ALOX5, CXCL10, HECW2, LGALS1, PRKCE, HDAC4, MMP1, CAV1, P4HB, TNFSF10, TAF10, APOA5, STAT1, ADAR, CAB39, UBQLN1, ABCB11, PAK2, FGFR2, ABL2, RORC, TRIP13, TRIB3, NCOR1, ILK, MMP9, VEGFA, CTHRC1, SMARCA4, NR5A2, CCNA2, GNAI2, FUT8, NCAN, CCNJ, PCNA, TNF, FOXQ1, PRKG1, FBN1, HOXB5, PRKD1, IRS2, VLDLR, FASN, NDST1, SDCBP, SFRP2, RASGRP1, FBXW7, MGMT, PROX1, IL10, TFAP2A, CPEB4, KLB, CORO1A, TGFA, IRF1, HNF4G, PON1, RAD50, ADCY6, MAP3K5, CLU, SYCP1, STAT3, ERCC2, MAPK3, SDC1, DAB2, CTBP1, AURKB, LRP6, CD226, ITGB1, GRSF1, SLC7A5, KIT, LDLR, CCL7, SLC11A2, DNM1L, RBP2, CCRL2, CD274, TIMP2, SPDEF, COMMD1, LIN7C, CYP2C8, CCNB1, FGFR1, LIMK1, PDLIM5, CDK6, BECN1, ESR1, FOS, SECISBP2, STK4, S100B, ASZ1, RAP2A, RFX6, PROP1, ERBB3, CBLB, ARID3A, TEX261, PIK3CG, RELA, PIAS3, HPGD, MSI2, NFIB, UHRF1, PPARGC1A, CDC42, BCL2, IFNG, SYK, ATG4A, ACTG1, SNAP25, CNR1, LGR4, CD40, EEF1A2, GSK3B, ARNT, CDX2, MCM2, HOXB7, IL1B, IRF7, PRKDC, SYT1, HIF1A, MTPN, ARL2, ANG, CRIM1, TCF12, HDAC6, FURIN, PIK3CB, MAD2L1, RAF1, IRAK1, NODAL, CDC7, TBX21, AHR, HMGB1, DKK3, MAPK7, CBL, SNAI2, NMI, FEN1, PPARG, SPARC, MMP15, CDH1, PATZ1, MMP14, LAMTOR5, FOXP1, SIRT1, RB1, IRF4, CCL2, NFATC3, BSG, HDAC2, ABCG2, NANOG, CARM1, CDKN1B, ANK2, KLHL20, MFN2, ERN1, MAP3K9, DNMT3A, STAT6, ABCA1, MED13, NOTCH3, PPIB, ENG, PTPRO, CYP19A1, BMP2, IGF2BP1, PPP1CC, APP, CREB5, ATG5, JAK1, HMGB2, PRKAA1, FOXO3, MECP2, FCGR2B, RASAL2, TAF5L, IFI27, FZD6, RARB, PRKCB, PBX1, MUC1, SCARB1, BMP1, NOD2, CASP8AP2, SMAD7, NRP2, LRP1, KAT2B, CACNB3, MRE11, WNT10A, CYLD, CACNB2, TIA1, XRCC2, KDM4B, RAB12, TFF1, NR0B1, HSPA1B, STOML2, EPHA2, MCM8, ACSL4, ZAP70, RAB10, PCK1, KEAP1, PIK3R3, TGFBR2, ARPC3, OTUB1, IL6, CDK1, RUNX2, SMARCC1, JPH2, TGFB1, SOCS2, STUB1, PTCH1, BRCA1, HDAC9, VPS4B, CDKN2A, CCNA1, CD82, CDH2, ZFPM2, HMGCR, MTFP1, CTCF, NKX3-1, CCL20, PTGER4, FLOT2, PLK1, TBPL1, MAP3K7, REL, HK2, PIM3, TLR2, TP73, TACC3, PTEN, FOXF2, PPP1R13B, YES1, BBC3, KDR, PAX6, NTRK3, PPP2R2A, CHD9, DRD1, CD93, CREB1, ABCB1, GJA1, HAL, ANO1, PRKCD, OXTR, NASP, SPRED1, GPC3, TAX1BP1, SPRY2, AKT3, SERPINE1, CDK4, NRF1, MYH9, HSPA8, BAMBI, ATG2B, PIK3C2A, DNAJC27, CCND1, ITCH, TAB3, PKNOX1, IL10RA, TP63, PPIF, E2F1, PLAT, MALT1, ANGPTL1, CCL5, KDM2B, SETD2, KLF4, STK11, RAN, CYP8B1, SOX4, HMOX1, TOPORS, MT-CO2, MMP3, BCL6, SOCS1, EDN1, PPP2R1B, ANAPC16, TXN2, XBP1, GPNMB, SKP2, ARHGDIB, DAXX, MTA1, PRDX3, DNMT1, RAD21, BIRC5, HOXA5, LAMC2, ERCC8, BACH1, CYP2J2, INHBB, RAC1, CDC27, S100A8, CCR6, CBX4, KDM6B, YY1, PDE4B, RDH10, CXCL8, CLDN18, ID1, TRIM32, PTGS2, FOXG1, MAP2K1, EGLN1, MIF, IRS1, IFT88, SRC, TPM1, TCF7, TFRC, RET, MNT, SPAG9, BRCA2, POR, RBL1, NR1H4, TRIM71, FOXP3, HOXC13, CCN1, DDR1, OLFM4, CDK8, APOE, CIT, CYP2U1, NKD1, PTPN2, KRAS, ETS1, AGO4, EHD2, AKT1, TERF1, HMGA1, ESR2, CCR1, NR4A3, TLR7, PTPN11, MLEC, DYRK1A, SOD3, GNA13, TJP1, POLE3, BMF, FOXC1, SMAD4, BMP7, PAPPA, PURA, ADCY9, SERPINB9, PPM1A, TRIM11, HNRNPD, TNFAIP3, CLDN10, FGFR3, CLDN1, WNT7A, PPARA, LTF, VPS18, CPEB2, MZF1, TREM2, USF2, NBN, AMFR, TRAF6, TNFAIP1, MYC, ERBIN, COL5A3, TP53, FGF8, REV1, TBXT, WT1, ATG16L1, COL1A2, PTPN1, TIMP3, KCNH1, DEFB1, MDM2, EIF3A, TRIM8, UBE2N, TUSC2, JAG1, PRDX6, HIPK1, CALCR, VAC14, CHUK, CSF1, ACTB, PKD1, TIAM1, NTF3, BTRC, TTK, SMAD2, CD1C, TRAF3, CA2, NCSTN, SIRT2, ARL6IP5, JAK2, BMPR2, RAPGEF2, MAPK8, CSF1R, NFKBIA, ROCK1, PRKAB1, COL1A1, FLOT1, ARPC5, PTP4A3, MAPK14, CTNNB1, MSMO1, YWHAZ, CXCL12, HAS2, CCNG1, BMPR1A, ANKH, TNFSF13B, AGO2, POSTN, CHEK1, TLR4, TAF9B, FGG, LEF1, HIF3A, DOCK7, CDKN1A, MYADM, HMGA2, E2F3, ZFP36, SATB1, BMAL1, UCP2, COPS6, CARD11, NOS3, MMP24, CDC14A, PRKCZ, RBL2, PKD2, JAK3, SELE, SRF, IFNB1, LDOC1, CAPNS1, PTK2B, SOD2, RDX, CYBB, HNRNPA1, GLUL, CBX7, IFNGR1, SLC2A4, VSNL1, CHRM1, CAMK2D, GDNF, ADAM9, FRZB, GAPDH, ACVR1, BRMS1, MASTL, ACTR2, USP13, ZEB1, CLTC, RORA, DDIT4, CD44, STC2, GCSAM, TGM2, SRSF1, HDAC1, RPS6KA4, CXCL5, AXIN2, LEFTY2, IMPDH1, DEK, DHFR, TGFB3, MSH3, SLC1A1, KIF23, ELN, TBXA2R, PLXNC1, PAM, TYMS, SRCIN1, TNS1, PIAS1, PLAG1, FGF7, MMP2, CACNA1C, DERL1, SPRED2, TERT, FKBP1B, COL4A2, MEOX2, HOXB3, SMARCD1, PEBP1, TAB1, RPS6KB1, TNFRSF11A, RYR3, NR2E1, TNKS2, CDKN2B, KIDINS220, MAP3K8, DUSP1, TNIP2, SMAD5, FGA, BMPR1B, IMPDH2, CEBPB, SIAH1, ERBB4, DLL4, TRAF2, HES1, COL3A1, RAB1A, CARHSP1, MTOR, EED, ATAD2, MTHFR, BUB1, DNMT3B, PAX8, VAV3, POU4F2, PDCD4, WNT4, ADAM10, DYRK2, SUFU, MET, SH2B1, BMI1, USP18, VCL, DMTF1, PTPN14, QKI, NTRK2, TCF3, NAV3, PRDX1, STAT5B, ELF5, COPS5, ATF4, SH3BGRL, ANGPTL4, HLA-G, FGF2, FADD, SMO, ABL1, PIM1, SGPL1, ATF6, THBS1, MITF, NTN4, GDF5, COL5A1, RAB24, BCL2L10, ACLY, EPAS1, SOCS4, POMC, SLC6A4, PKN2, SP7, KMT5A, AGTR1, BTG2, MMP7, FZD7, MEF2D, GATA6, NFKBIB, AR, ZEB2, KLF15, ELAVL1, REST, ROBO1, SNCA, IL17A, IL13, SLC6A3, LAMC1, PIK3CA, TRAF4, SAMHD1, ITPR1, SALL4, TICAM1, MLH1, TIMP1, CCNL1, MEF2A, PIK3R1, TP53INP1, SSRP1, UBE2I, GSR, DGUOK, CEP41, CDH5, DOCK5, EIF2S1, GPD1, VHL, ANK3, AGO1, PSMA3, PIKFYVE, TNFSF11, CASP7, EIF4G1, SIRT6, RAD51, FOXA1, HSPA4, EZH2, GRB10, MAFB, EP300, MEF2C, TAB2, CDC34, BNIP3, TP53BP2, AKT2, SRGAP1, GRB2, COPS8, TWIST1, FASLG, KCNH2, BTK, MT1M, DLL1, RAB11FIP1, PGRMC1, PIK3CD, SP1, METTL3, ANXA1, VCAN, IKBKB, EYA1, CDKN2C, PTPRD, PIK3R2, PSME3, BASP1, RIN2, NCOR2, ANAPC1, DDAH1, BID, PLAUR, SOX9, ADRB1, PIK3C2B, PARD6A, RAB5A, PLOD3, TLE4, PTK2, SEL1L, RAP1B, WNT3A, SOD1, DUSP10, SHC1, SET, APOC3, YBX1, ING5, ACVR1C, TICAM2, IKBKE, NOTCH2, NR3C2, INPP4A, IL11, GLI1, TLR3, NAMPT, CYP11B2, RRAS, MEIS1, MYB, RHEB, DIMT1, TCF21, ICOSLG, BCL3, IGF2, GFRA3, NR3C1, STX1A, VAMP2, KDM2A, IGFBP2, ZIC3, CADM1, RHOA, FOXM1, ICAM1, PDGFB, NOX4, APOB, GNAI1, SFRP1, RHOB, PICALM, HIF1AN, MAZ, SCAI, BIRC7, IL18, APC, SOX6, IL4, MYH2, TFPI, AIP, YAP1, MAPK1, NPNT, ERBB2, NCOA1, RUNX1, HBP1, IGF1, ATG12, PDGFRB, SRGAP2, EGFR, TSG101, SH3GL2, UBE2C, HRAS, ANXA2, CPT1A, TRIB2, PADI2, DOCK1, ATG7, CCL1, PALS1, SNAI1, DLC1, YOD1, JADE1, TDG, INPP5F, IRF5, MAPK9, TET1, MICA, CCNE2, CHGA, LHCGR, MAP2K7, CDK2, FSCN1, ITGB3, TNFSF12, SPI1, TSHZ3, BAG1, GREM1, RRAS2, IQGAP1, PTX3, BCL11A, LOXL4, RPTOR, ATM, LIF, FMR1, HNRNPU, MTUS1, ARHGEF2, HUWE1, CLCN3, SUZ12, WASF3, TTF1, MYD88, SOCS3, FOXE1, IL12A, DKK1, TMEM64, TGFBR3, DAPK2, INPP5D, IL33R, ELMO2, GNG13, NFKB1, TBK1, ETS2, GATA3, ARIH2, PDGFRA, ELF4, CCNE1, CCL22, PSMD10

Column: mmc5.xlsx-TotalGO-Unnamed_17
Caption: Multimedia component 5
Genes (1023): COXFA4, ITGA11, ANK2, RAB15, ITGB3, VEZT, HSD17B1, TBPL1, UBE2I, CTHRC1, NFKBIA, SCARB1, JAK1, RAB5B, PER1, RTN4, RORA, MYC, TNFAIP3, RASGRP1, FURIN, FGB, LOX, SDC4, SMO, MSH6, PTEN, IGFBP5, ASZ1, CD274, WWC1, SMAD7, CXCL8, PSME3, RAP2A, MCM8, RDH10, PTP4A3, LOXL4, MIF, CYP19A1, STK11, CYP7A1, CDC25A, WNK1, CTCF, IFNG, S1PR1, SOCS2, CD40, FKBP1B, VPS4B, EDN1, MSMO1, IRS2, PIK3CD, CA2, TSG101, ERBB2, MAGI2, BGLAP, MFN2, TLR7, LGALS1, NFIB, BRCA1, SNX6, MBNL3, PTP4A1, SMAD4, LRRC59, COL1A1, NEDD4L, ITGB8, KDM2B, AGO1, METTL3, HTR1B, MMP24, FBXW7, NAMPT, TRAF6, BASP1, PTGS2, VHL, POLD1, PPP2R5E, TJP1, BID, CCNB1, SOCS6, PHC2, KDM6B, SMAD1, IGF2BP1, MAPK1, FZD7, TREM2, FMR1, PRKCE, MARCKS, HOXB5, DEK, NR1H4, MAD2L1, UBE2N, TFPI, CDH5, MEN1, ABCC2, TNFRSF10B, STAT6, CLDN1, ITCH, LAMTOR5, SNCG, SLC6A4, MAPK13, RAB5A, CBX7, DMD, ACSL4, BMP2, SHC1, TRIM24, IFNB1, CCL2, ALOX5, MTPN, VEGFA, PTPRO, GNAI2, ELN, SOCS1, DAPK1, CDK16, LIMK1, MDM2, RAPGEF2, MMP15, CCN1, SHANK2, SNAI1, UGT2B17, CAMK2D, HOXA1, ENG, TCF7, RAB1B, SRC, TBK1, ILK, HSF2, POU4F2, SPARC, CCND2, KLHL20, NCOA3, STC2, MTTP, RXRA, MAP3K14, MMP14, MYD88, ULK1, CDK4, CACNA1C, MMP3, CCR1, KIF23, NR4A2, IDH1, FCGR2B, IMPDH1, GNAI3, JARID2, TNKS2, MED13, ANP32A, AGTR1, RAB11FIP1, FZD5, ADCY6, TGFB3, TFF1, PRKAA1, EGR2, FOXO3, NR3C1, NR2E1, YWHAZ, HMGB1, PRKG1, MAP3K5, TCF3, PPARG, ICAM1, NOS3, YOD1, HTR2C, SRSF1, PKD2, IL1B, RRAS, TBXT, TRAK1, WNT3A, CDK2, MTDH, ZFP36, PPARGC1A, DUSP2, ELAVL1, PAX6, CLDN10, MLH1, NKIRAS2, CARD11, FGF7, IL10, PLK1, SLIT3, KDR, PDLIM5, TRIM68, DAPK3, OTUD7B, PLXNC1, BTG1, COL10A1, CKB, FOXQ1, MCM2, CHUK, RASA1, VAC14, STUB1, S100B, PTGER4, MGMT, G6PC1, IRS1, CHEK1, PAX8, TF, CYP11B2, GRM7, ERBB3, APOB, CAPRIN1, RHOC, UBE2C, HMOX1, BCL6, ATM, LEFTY1, KDM5B, TCF4, AXIN2, CCL1, WT1, YAP1, THRB, CDX2, TERT, MECP2, ATF4, GLI1, RAD52, RAB11FIP2, TET2, HOXA7, VSNL1, PPP1R13B, USF2, SLC11A2, CUL5, SFRP2, HDAC8, NCKAP1, MSH2, FGFR1, ID1, MZF1, APOA5, MNT, ELF4, SRF, IFNAR1, IL6, RBBP8, EED, PXDN, MUC1, ANLN, PSAP, EEF1A2, CHD4, PPP1R10, CASR, ANGPTL4, MARF1, TERF1, GATA6, TAF9B, E2F3, FOS, PSMD10, ITPR1, VAV3, DVL1, SCAI, SLC2A3, SDCBP, CHGA, PLOD3, SECISBP2, TNFSF13, BMP1, PTPN11, CCL20, SOCS4, PGR, KLF15, RBL2, PEA15, HLA-G, NR0B1, EGFR, SGPL1, SNAP25, CLOCK, SLC1A1, IFIT2, CCNT2, LEFTY2, HNRNPD, TRAF4, RAP1B, KDM2A, CYLD, DUSP10, PDCD4, FGF8, CTBP1, TRIM71, VDAC1, CPT1A, XBP1, STAT1, RAD23B, DEFB4B, SMAD5, WNT7A, MYADM, CDKN2C, RAC1, SPP1, SMARCC1, ADAR, RARB, PTPN1, SIVA1, SEC24D, DHFR, TGFB2, MRE11, HNRNPU, ANAPC1, REST, MAPK14, TGFBR2, MDM4, CCN2, PPM1A, RORC, SNAI2, CPEB4, GREM1, PBX1, CSF1R, ATG4A, PRKD1, IL13, LATS2, ARID4B, PIK3CG, IGFBP2, SPRY1, DYRK1A, TP53, CDKN1A, PRKAB1, SOCS3, SNX19, IRF7, ARL2, TRADD, RPTOR, ACTB, MAPK3, TOB2, MAP3K7, PAK1, APOE, RECK, NCOA1, MEF2C, MAP3K1, FRAT1, ATG4B, PITX1, NRF1, HDAC6, MAPK9, FGG, CEP41, CACNB2, ATG5, BIRC5, ABCA1, PKNOX1, KDM4A, NTN4, GNG13, VIM, YWHAG, ARID3A, LRRFIP1, GABARAPL1, BRD7, SRGAP2, IGF2BP3, YY1, CDC7, GSR, EHD2, DEFB1, STX1A, CNR1, CLU, NPNT, S100A9, UCP2, HSPA8, IL11, EFEMP2, PIKFYVE, SIAH1, PRKCD, PRDX6, DIMT1, CENPF, GSTP1, ARHGAP12, RAB13, STAT3, ARID1A, SPI1, CXCL10, CLTC, HRAS, BTK, PRDM1, RAB23, DERL1, KCNH1, PEBP1, VCL, ARL6IP5, CDC27, IRF4, SIX2, LIN28A, MMP7, UHRF1, NCOR1, IL18, PRKCB, DICER1, DDIT4, AXL, BMPR1A, QKI, SMAD2, MACC1, MAP3K8, ABL1, JUN, AKT2, NCSTN, IL17RB, SMAD3, SKP2, SLC7A5, DOCK3, BTG2, ARPC3, CALCR, PTX3, RDX, ACLY, SPHK1, NKD1, PPM1D, PRKCH, MMP9, SPRY2, RET, TRAF3, APAF1, ID2, APP, MYB, MAZ, SYCP1, TGFA, NTRK2, ITGB1, HIF1A, CCNG2, SIRT1, TRIP13, TRIM8, KRAS, KLK6, RAB27A, PMEPA1, LIF, FGFRL1, CLCN3, HDAC1, CYP2C19, WNT1, RGS2, LHCGR, WNT4, MMP2, JAG1, CD44, FOXO1, TACSTD2, ESR1, CACNB3, NR5A2, SOX9, ING5, GJA1, ATG7, DLC1, ABCG2, CCNA2, CPD, H2AX, AURKB, PIAS1, XRCC5, PTPRD, HPSE, MYH9, INHBB, RAB24, ITGA5, SH2B1, EZH2, ARPC5, TGFB1, NR4A3, EP300, PIK3R2, VLDLR, CORO1A, CYP2C8, TGFBR1, ACTR2, SOD1, CTNNBIP1, PATZ1, RUNX3, FOXO4, SLC6A3, TICAM2, HOXA5, ELF5, TNFSF11, LRP6, NRAS, HOXA10, PLAT, ACKR3, RNF2, IFI27, TNS1, CCDC88A, KEAP1, ARF4, PPIF, IRF1, CXCR6, LRP1, S100A8, ARHGEF19, NOTCH1, ACVR1C, BCL2, HNRNPA1, AGO4, ERCC2, AKT3, PAPPA, NCAM1, PIK3CA, RHEB, MSH3, SEL1L, CDKN2A, ERBB4, ABCB11, CDK1, CDKN2B, BCL10, SIRT2, TNFAIP1, COPS6, PRKAR1A, RAD50, NPC1, TACC3, EGLN3, BMP6, SETDB1, JAK3, PIK3C2A, NFKB1, USP13, FBN1, GATM, CDK6, PSMD9, NBN, KCNN4, IL6R, TLR4, NTRK3, CCNT1, STAT5A, COMMD1, LGALS9, CYP2U1, ATR, RAD51, FSCN1, CCNJ, NOX4, BCL3, ANO1, ARNT, CDKN1B, IKBKB, KCNH2, FEN1, JUNB, GDNF, SIRT6, NTF3, POR, TRIB2, AGO2, IL12RB2, RHOA, DLL1, PCK1, RB1, TGFBR3, CAV1, SIRT7, GRB2, TP63, FAF1, RCOR1, NASP, HSPG2, USP18, BNIP3, COPS5, BCL2L2, HOXC13, GPC3, IGF1R, BMF, DR1, PSMA3, FOXC1, BAP1, SALL4, DRD1, IL33R, SERPINE1, IGF1, TRIM11, DKK1, FOXP3, NOD2, MTSS1, CSNK1A1, LRIG1, PROX1, KRT5, TBX21, TP73, CXCL12, WASF3, ATAD2, FGF2, ADAM10, PTTG1, RAF1, KIDINS220, PAK2, EI24, MT-CO2, FLOT1, AR, LPL, HDAC4, TWIST1, RAB14, PRKACB, TNIP2, ADAM9, TAB1, SOX4, CCL22, SFRP1, CRKL, SRGAP1, POU5F1, HK2, EIF2S1, RHOB, VEGFC, SREBF1, INPP5J, CXCR2, TAB2, PTPN2, EYA1, TIMP1, CBL, IQGAP1, PDGFC, MYLK, TRIB3, KAT2B, DNAJC27, MAP4K4, YES1, MET, RICTOR, NCOR2, EIF3A, PIK3C2B, GATA3, NODAL, SRCIN1, IL4, PTPRF, PBRM1, STK4, COL5A2, RAB10, ACVR1, CAB39, PIK3CB, RERE, BIRC7, AKT1, CYP7B1, HOXB7, PHLPP1, PKD1, DAB2, TIA1, BDNF, ADCY9, MYL9, OSTF1, KIT, BUB1, CCNL1, PDE4B, PIK3R3, CCND1, LAMP1, TPM1, LDLR, KDM3A, STAT5B, CD226, SPRED2, BRCA2, DEFB4A, APC, PCBP1, MBD2, PGRMC1, NEFL, VAMP2, ITGA6, PDGFB, HMGA2, BCL2L1, BAX, DCUN1D2, BIK, NANOG, PKP4, RELA, KLF2, SYT1, LOXL2, MALT1, CCL5, GAPDH, FXN, ARHGEF2, CD276, GRB10, CREB5, XPA, MAFB, TUSC2, BECN1, VMP1, PODXL, PCGF2, BCL2L11, FZD3, SNCA, ADRB1, GPD1L, KREMEN2, TCF7L1, COL5A3, SPRY4, EPHA2, SFRP4, CD93, IRAK1, MLEC, CCND3, BMPR2, PDGFRB, TRAF2, PTK2, FGFR2, RAD21, P2RX5, SRR, TXN2, SKI, WNT10A, E2F1, TIMP2, DLL4, NR3C2, DOCK5, BCL2L10, PRKCZ, SLC5A5, JAK2, NID1, PIK3R1, TIAM1, GLI3, MYH2, NLRC5, PHF14, RUNX1, TET3, IFNGR1, BTRC, CISH, MTOR, FOXA1, CXCR4, BMP7, PICALM, MEOX2, GSK3B, COL4A2, FGFR3, PARD6A, MMP11, FADD, HDAC2, CBX4, LEF1, EEF2K, CBLB, GDF5, INSIG1, FGA, YBX1, NCAN, COL1A2, BRPF3, ICOSLG, ERCC8, MYLIP, KDM4B, RPS6KA4, NDRG2, TICAM1, ALCAM, MTA1, POMC, BBC3, CCNE1, NOTCH3, LTF, TNFSF13B, TNF, UBA7, CDC34, EGF, PTK2B, THBS1, HMGXB4, ROBO1, SMARCA4, MYCN, HSPA1B, KIF26B, ANXA2, PTCH1, PDGFA, TNFSF10, MXI1, N4BP1, HBP1, NFATC2IP, AHR, DPYSL2, ESRRA, SOD3, CTNNB1, JUND, MAPK8, ZAP70, CDC42, IKBKE, DUSP1, CREB1, KLF4, TLR3, RFX6, TIMP3, SP1, EIF4A2, XRCC2, EIF4G1, PDGFRA, ALDH5A1, SMURF1, BMAL1, OXTR, FASTK, HMGB2, OLFM4, FZD6, INPP5F, AQP4, PPARA, LGR4, CSF1, LNX2, TNFRSF11A, USP14, CARM1, HES1, ANK3, EGLN1, COL3A1, EPAS1, RNASEL, SPRED1, CDH2, CEBPB, SUFU, MAPK7, DAPK2, ANXA1, HDAC9, APOC3, SOX5, MAOA, MAP2K1, BNIP3L, ROCK1, EIF4E, PPIB, CEMIP, SYK, CASP3, TLR2, PRMT5, CCNA1, IFITM5, NF1, PA2G4, FSTL1, PROP1, NOTCH2, CDH1, RPS6KB1, PPP2R1B, PON1, TFRC, CHRM1, HECW2, NR1H3, MMP1
